Paper: PMC5852275
Source: Rummagene, which extracts columns of genes from supplementary tables. Genes are given as human symbols even where the study used another organism, and not in the table's order.

Column: fmicb-09-00425.nxml--CRISPR_type
Caption: Table **1**  Spacers showing sequence identity to foreign genetic elementCT5CT15CT18CT24CT29CT36CT45CT55CT76CT82
Genes (7): ADAM2, SYCE1, KNL1, CRISP2, AKAP3, CT45A1, CT55

Column: Table_3.xlsx-Sheet1-Table_S3_Spacer_sequences_found_in_this_study_and_foreign_genetic_element_with_which_the_spacer_shows_sequence_identity
Caption: Click here for additional data file
Genes (70): DKKL1, FMR1NB, HORMAD1, TAF7L, SPAG9, IGF2BP3, SLCO6A1, ADAM29, DPPA2, SPO11, SPACA3, CALR3, COX6B2, SPMAP2, CCDC110, LY6K, PRSS54, SEMG1, CT45A1, AKAP3, SPA17, CPXCR1, TEX15, DCAF12, FATE1, BRDT, TTK, ZNF165, LDHC, ADAM2, PBK, RBM46, CT83, LUZP4, TFDP3, SYCE1, LIPI, PLAC1, MAGEC1, KDM5B, EPPIN, ROPN1, MORC1, AKAP4, FTHL17, CEP290, IHO1, ARMC3, HSPB9, KNL1, CCDC33, DDX53, BLTP2, PAGE5, PIWIL2, CAGE1, OIP5, NXF2, ACTL8, CRISP2, CT55, TULP2, LEMD1, DDX43, MAGEC2, CABYR, TPTE, PASD1, PRSS50, SYCP1
